Paper: PMC4831576
Source: Rummagene, which extracts columns of genes from supplementary tables. Genes are given as human symbols even where the study used another organism, and not in the table's order.

Column: v1.xml-Table_5-Gene-trapped
Genes (8): AIG1 ATP8B2 BIK DCAF12 FNBP4 GPAT4 LAT2 PPTC7
